Paper: PMC12110342
Source: Rummagene, which extracts columns of genes from supplementary tables. Genes are given as human symbols even where the study used another organism, and not in the table's order.

Column: cancers-17-01716.nxml-Table_2-Gene
Genes (6): ARID1A, ARID1B, CDKN2A, GAA, KRAS, NF1

Column: cancers-17-01716.nxml-Table_3-Gene
Genes (42): ACSL3, AFDN, APOB, ARHGEF12, ARID1A, ARID1B, ATP2B3, BIRC6, BRIP1, CCND1, CDK4, CDKN2A, CLIP1, CTNND1, EWSR1, EZH2, GAA, GNAS, GRM3, HMGA1, IRF4, KMT2D, KRAS, MPL, NBEA, NF1, PCBP1, PDE4DIP, POLQ, PRKCB, PTK6, PTPN13, RAD21, SPECC1, SPEN, SUZ12, TERT, TMEM43, TPM3, TTN, UBR5, ZFHX3
